Paper: PMC6882418
Gene lists read by software from the paper's tables and supplementary files (Rummagene). Names were converted to human gene symbols, whatever the organism studied; row order is not kept.

Column: peerj-07-8130-s001.xlsx-Supplemental-Gene_symbol
Caption: other hand, CCR4-NOT transcription complex, subunit 1 (CNOT1) was detected as highly abundant protein (**Table S1**)  Proteome analysis.All proteins identified in PBL secretome analyses of co-cultivation of MAP with PBL from donors with different immune capacities  Click here for additional data file
Genes (752): ARRB1, ADH5, ALDH2, MYL6, PGM2, PPP3CA, ELOC, BCL2L13, PSMD13, TALDO1, ATP6AP1, SEC23A, PSMB3, PRDX3, TBCB, RCC2, ERP29, AP2B1, PARP1, NME1, SAMHD1, CD55, MIEN1, WDR1, RAB5C, ARPC1B, RUVBL1, PDLIM1, CD14, RAB1A, MOB4, MYH9, ACTN4, ATP6V1A, GOT2, CDC42, CHMP4B, PSMB8, PGP, PLEC, IQGAP1, RPLP0, CSRP1, HARS1, FGA, VCL, GSTP1, PSAP, IL1B, CS, CNDP2, LTBP1, G6PD, RAB7A, PGLYRP1, EEF1A1, ST13, HSPA4, IMPA1, CXCL2, ESD, PDIA6, RACK1, AHSG, ACLY, GP9, YWHAZ, CYB5R3, CFB, MIF, PGAM1, TKFC, MSN, ALYREF, PTX3, HNRNPUL2, LRRFIP1, VCAN, DARS1, MECP2, UFD1, BPNT1, LSM2, PTPRC, PSME2, RHOA, CP, EIF5A, GFUS, STXBP2, EIF3G, CORO1A, GRAP2, ZYX, PSMA4, MS4A1, HPX, IL17F, RPIA, GLUD1, TPI1, ZPR1, LTA4H, PCBP1, PPIA, HSPA1A, PROCR, SELL, ILK, CNOT1, PPP1CA, PPP3R1, RAC1, SH3BGRL3, PACSIN2, UTRN, SPARC, SRSF7, KRT3, CTSC, PYCARD, PAFAH1B3, CLU, SLC22A6, ADCK5, LDHB, PLCB3, CSN1S1, TREML1, NPEPL1, AK1, STIP1, DBI, PEBP1, MAPRE2, SOD1, NME2, HSP90AA1, RBKS, CKB, H1-2, NUTF2, LDHA, PGD, COPE, CSTB, MMRN1, CD151, ITIH4, PARVB, PSMA7, MYL9, PFN1, PLEK, TIPE2, P4HB, LYPLA1, YWHAE, IGLL1, ATP6V1E1, REXO2, VIM, VWF, SFPQ, EFHD2, CAPZA2, C3, HDGFL3, TLN1, GATM, ARF1, ANXA2, HNRNPU, CAP1, TXNRD1, SDS, CD81, GIMAP4, TSPAN14, MOB1B, ESYT1, CNN2, ATP5MK, ACTR3, RSU1, TGM3, CMPK1, FDPS, S100A12, PRDX2, APOH, PPP1R14A, KPNB1, MMP1, LGALS1, PDGFD, C1QB, SPTBN1, UBE2V1, ARPC5, TFF2, GUK1, QSOX1, HBB, GIMAP7, CHORDC1, HNRNPF, GBE1, PSMA1, HSPA5, DCTN2, CALD1, AKR7A2, LAP3, SEPTIN7, C4A, AP1G1, AP1B1, PITPNB, RPS4X, CAPZA1, H1-10, EEF1B2, DPYSL2, ASRGL1, SCN2A, UCHL3, HINT1, FGFR2, ARPC3, EEF2, GP1BA, APOA1, PDXK, LRG1, TGFB1, CHERP, HK3, FH, CAST, MYLK, CCT8, STX7, RPL10A, RPL4, RPLP1, RPS2, NBEA, GMPPB, RPL12, PYCR3, PFDN5, TUBB1, PKM, IL17A, GP6, CTBP1, RPLP2, HNRNPAB, RBBP4, PSMA3, GMFG, PSMB7, RETN, IDH1, ARHGDIB, PGM1, SLC2A3, TAOK3, HNRNPDL, FLII, PPP2CA, GLRX, LGALSL, MAT2A, KTN1, GPI, PRDX6, CAB39, SEPTIN6, CLIP2, GSTM1, DNPEP, PLBD1, PARK7, CAT, SUMO3, ALDOA, TAGLN2, VCP, TARS1, SRSF1, GSN, NUCLEOLIN, PRDX5, PTER, EIF6, TXNDC5, PROS1, PLG, FABP3, PYGL, NUMA1, PDLIM7, THBS1, LHPP, ANXA5, RPS12, TUBA1B, MAPRE1, ARF5, UBE2N, SRGN, CNP, HRG, RAB27B, STAT1, SERBP1, PSMB10, AKR1A1, GP1BB, CXCL8, NIF3L1, GPM6A, RBMX, C8A, TUBA4A, MTAP, KRT1, CRKL, COTL1, KRT14, F13A1, TF, RBM8A, SERPINC1, GDI2, ANP32B, MSRA, UMPS, IFITM3, PHGDH, PYGB, PRDX1, CIAPIN1, HSD17B10, ADD3, YWHAB, ITGA6, SRSF6, SKP1, ENO1, NSFL1C, S100A13, FGG, PDCD1LG2, ARHGDIA, ARCN1, FHL1, C5, GP5, SPTAN1, CALR, TES, ARPC2, MDH1, UBA52, AHNAK, ENDOD1, ANXA6, TKT, NRAS, SRSF2, USP5, EIF4A1, ENAH, GLO1, PTPN6, LNPK, GLOD4, HDGF, PCMT1, PTPA, NUDT14, CTSZ, TAGLN3, ADGRE3, CAPN1, COPS4, SEPTIN11, YWHAG, AK2, GRN, COLGALT1, PDIA4, PAFAH1B1, APBB1IP, KRT10, MMP9, RPL18, EIF5, HCLS1, RPS5, AFM, ASPDH, DDAH2, ABRACL, KYNU, ACTG1, CAPZB, ENOPH1, NPC2, ACTR1A, RCN2, S100A11, SELP, ATP6V1H, RPS28, NIBAN1, HDHD2, CSK, PSMB2, PPP2R1A, RGS10, PPP1R7, PSPH, APRT, CXCL6, CSF1R, SLC44A2, WARS1, HNRNPA1, SUB1, AAMDC, SERPINB6, GSS, PABPC1, PFKP, BLVRB, HDDC2, ME1, GLG1, CLIP1, MAN2B1, PTPN11, BLMH, NEDD4, RPS3A, ERO1A, PREP, ACAT2, APEX1, UBE2L3, FGB, GNB1, RPS3, DYNLL2, STK25, EIF1, USP14, XPNPEP1, PHPT1, XDH, PLIN4, HSPB1, SYNCRIP, TCP1, IL1RAP, DSTN, SLK, EEF1D, BIN2, KBTBD11, ART5, TPM4, KCNH3, MTPN, DNM2, ACTR2, ICAM2, LGALS3, CIRBP, A2M, SDC4, DCPS, LSP1, DDX39B, LXN, CA2, HK1, UGP2, CD9, TXN, SERPINB2, GRB2, GCLC, PSMA6, FKBP2, PSMB4, CTSV, AAAS, ADAMTS6, CAPNS1, OXCT1, ECM1, HPRT1, OTUB1, CALU, H1-4, ACTA1, NPM1, ASS1, PTTG1IP, NUDC, IFNG, GNS, NPTX1, TXNL1, PYGM, ACTN1, G3BP1, ADSL, TOLLIP, FUBP1, LCP1, RNH1, BGN, ABHD14B, PSMC3, GYG1, RCSD1, PSMC4, EEF1G, NACA, F13B, PGK1, SCLY, CD58, HMGB1, PRPS1, CCT7, YBX1, RPS15A, NUDT5, CD22, PSMB1, ARPC4, SERPINB1, PSMA2, TUBB4B, HSPD1, PLOD1, CAND1, C1QA, SEPTIN9, KRT24, NHERF1, AKR1B1, AHCY, LMNB1, CAPN2, VPS26A, HSPE1, ALDOC, SMS, PSME1, CSN3, PRKCB, CD99, SH3BGRL, CFL1, PIP4K2A, ANXA11, CCL5, CCT3, RAB11B, SNRPF, HSPA8, FLNA, MVP, MDH2, OSTF1, PTBP1, H2AC21, RIDA, LGMN, ARHGAP18, EPS15, PPIB, TPM3, CD44, EML2, S100A4, GSR, CCT4, CLIC1, SF3A1, APEH, NUCB1, PRKG1, ANXA1, RPS6, C8B, HNRNPA2B1, H2AZ2, LAMP2, LYZ, TPT1, PRKAR1A, C1QBP, PPBP, TMPO, PPM1E, FN1, LASP1, GDA, MAP2K1, FERMT3, HNRNPR, RPS16, INPP5B, UNC13D, SOD2, SERPINF2, MAP3K6, HNRNPD, GDI1, HP, B2M, PNP, EZR, ANP32A, DCTN1, PF4, XPO1, TIMP1, NAP1L1, ALB, RANBP6, BLVRA, CPB2, UBA1, COPA, SNRPD2, DBNL, CLIC4, CD226, NT5C2, AMBP, TXNDC17, NAP1L4, GANAB, NRBP1, MAPK1, VBP1, MASP2, S100A9, PFKL, SSB, IMPDH2, ANP32E, GNPDA1, CYRIB, CD53, PSMA5, RAC2, APP, ITGA2B, GSTO1, CCT5, CSF3, PPA2, AIMP1, HMGB2, IFI30, SNRPD3, STOM, MARCKS, NARS1, CLTC, DNM1L, PDIA3, FKBP1A, NAA38, LAMTOR3, MMP3, PDE5A, THOP1, CFDP1, ALDH9A1, QDPR, PSMB9, UBE2K, ANXA3, KCTD12, PITPNA, DPP3, YWHAQ, CCL2, TYRP1, VASP, CORO1C, SET, CCT6A, S100A8, NAXE, DNM3, RPL30, MAPDA, AP1M2, PLA2G4B, GNAI2, TBCA, GC, PSMD1, S100A1, YWHAH, HSP90B1, HMGCS1, RPSA, HNRNPK, MEMO1, CCT2, C2, PTGR1, CTSS, USO1, SERPINA1, MACROH2A1, GOT1, TIMM13, ENOX1, LGALS3BP, ADAM10, RPS17, CAPG, CDC37, CROT, NUDT21, ATP5F1B, ITGB1, ATIC, FUS, FKBP4, RAN, UBE2I, F2, RAP1B, A1BG, EPB41, CBX3, TUBB
